Paper: PMC9024147
Gene lists read by software from the paper's tables and supplementary files (Rummagene). Names were converted to human gene symbols, whatever the organism studied; row order is not kept.

Column: fgene-13-788580.nxml--Gene_symbol
Caption: were downloaded from TCGA database and then analyzed. As shown in Figures 4D,E and **Table2**  Association of TIME scores with somatic variantsTP53TTNFAT1CDKN2AMUC16CSMD3PIK3CANOTCH1SYNE1LRP1BKMT2DPCLONSD1DNAH5USH2AFLGCASP8RYR2PKHD1L1DMD
Genes (20): CDKN2A DMD PCLO RYR2 NOTCH1 FLG DNAH5 FAT1 PIK3CA CASP8 TP53 LRP1B USH2A SYNE1 PKHD1L1 KMT2D NSD1 TTN CSMD3 MUC16

Column: DataSheet4.xlsx-Sheet1-Unnamed_1
Caption: Click here for additional data file
Genes (349): MLF1 SAMHD1 GZMB ARMCX2 ACTA1 ACKR3 CHGB KRT78 SECTM1 CCR7 TMPRSS11D SMARCA1 SASH3 SKAP1 GZMA STAT1 LAMC1 CXCL11 RASAL3 MS4A6A IKZF3 TNFSF13B TRAT1 AIF1 CLEC10A CXCR3 IL24 SLC7A8 BST2 DHCR7 CCL5 SPINK7 CCDC8 SLA GPR171 TMEM158 SPRR3 NCOR2 CSPG4 HLA-DMB IGFL1 GIMAP7 COL4A1 ERAP2 CTSS SIRPG FAP OAS1 CTLA4 FN1 TRIM22 SERPINE1 COL5A2 LCK SPINK5 CTSW COL17A1 MYL1 LAP3 CXCL5 LRP12 GBP5 CNN1 PLAAT4 EOMES IFIT3 FKBP10 STEAP1B GBP4 ARHGAP9 FOLR3 LAMC2 ENO2 S100B CD79A GBP6 APCDD1L SH2D1A COL12A1 GPX2 IFNG TNC IGFBP3 COL6A3 MMP11 MMP9 HLA-DPB1 GPR15LG GSTM3 ANO1 PSMB8 CXCL9 CKB IL11 CCR5 CD27 HERC6 IFI44 SCG5 POPDC3 GZMK WARS1 CIITA GLDC COL10A1 SERPINE2 CD74 TPST1 MMP13 SPP1 CRISPLD1 SLC39A14 CD5 CD3G BCAT1 MAGEA12 ACSL5 GIMAP2 HLA-DQB2 FBXO6 APOBEC3G CD8A IL2RG FLNC MMP1 RHCG GZMM ICOS MZB1 KANK4 CXCR6 PMEPA1 AEBP1 MAGEA6 SGCE PTPRC IFIH1 SOSTDC1 FZD7 CD96 SFRP4 CD3D EEF1A2 SLAMF6 CYTIP FGL2 PDCD1 KLHDC7B APOL4 MYL11 INHBA BTN3A3 APOL1 MPEG1 GPC4 HLA-DOA TAGLN CYP4F11 CCL4 EPSTI1 SULF1 IL1A MAL CTHRC1 CFB RTP4 SLAMF7 APOL3 CDH11 LYZ HLA-DQB1 ETV7 CXCL13 MMP3 C1QB HCST ZAP70 G0S2 KRT13 RIGI IRF1 CD3E BGN AIM2 PTHLH VCAN COL5A3 FASLG LAMP3 IRF8 TAP1 OASL ITGA5 GLI2 MMP10 GPC6 PRAME DNASE1L3 GIMAP4 HLA-DQA1 LOXL2 GBP2 CRTAM MMP7 HLA-DPA1 NKG7 NAP1L2 CORO1A EMILIN1 SCG2 IDO1 LAMB3 SIT1 ADAMTS12 TIGIT COL1A1 RNASE6 IL10RA ACTC1 PTGS2 ZBP1 PXDN CMPK2 EPCAM WDR72 DKK1 CSF2 LGALS2 THBS1 SAMD9L C1QA APOL6 IFIT2 SPOCK2 IFIT1 MAGEA1 TGM3 DOK2 DNM1 HSPG2 IFI35 CXCL8 TGFBI BLNK ZNF683 COL6A1 GZMH OAS2 TNNC1 FERMT2 CD247 TIMP3 PSMB9 CXCL10 MYH1 RSAD2 C1QC IL12RB1 SFRP2 POSTN ITGAV BATF2 ADAM12 PRSS21 EVA1A CD2 COL3A1 ODC1 ISG15 PSMB10 IFITM1 CASQ2 DACT1 OLFML2A UBE2L6 MYADM GBP1 SLURP1 RCN3 CD52 IFI6 HLA-F MAGEA4 UCHL1 CCL19 MAP1B TFPI2 NID2 CD53 CRNN HLA-DMA PRF1 MYBPH KRT24 HSH2D CSRP3 MX1 LAG3 SEMA3C CBR3 LAMA3 DES SCARF2 MAP4K1 TNFRSF10D FABP4 SLA2 C11orf96 CKM EDIL3 MX2 CD7 CYSRT1 NID1 KLRB1 ISG20 COL5A1 IL18BP CD48 SLITRK6 ITGAL KLHL41 MFAP5 IFI44L PLAC8 FNDC1 GPR176 AQP3 IL2RB BATF TLR3 IGLL5 SPOCK1 MLLT11 TBC1D10C CD274 CD8B TGM1 COL11A1 ITK COL1A2 KDELR3 AOAH GNLY COL8A2 HLA-DRA CST7 SDC2 PTPN7
